Gene lists read by software from the paper's tables and supplementary files (Rummagene). Names were converted to human gene symbols, whatever the organism studied; row order is not kept.

Genes (300): AIF1, HLA-DRA, SPP1, VSIG4, SYK, CRP, SPINK1, ARHGDIB, COXFA4L3, AGR2, CFD, PLEK, PLBD1, VCAM1, GZMM, NKG7, TNFRSF18, COTL1, CXCL10, ARHGAP9, TRIM31, PIM2, NCKAP1L, HLA-DRB5, MMP9, CD52, HLA-DPB1, PSMB9, BIN2, SELL, CD4, MYBL2, CDKN3, FABP3, LSP1, C1QB, LY96, CD247, LY86, CARD16, IGLL5, FGL2, GZMB, GBP4, CD5, SAMSN1, TAP1, PTTG1, GZMA, AIM2, CD3E, CCNB1, LCK, CXCL11, DEF6, CALHM6, VNN2, CD5L, HCST, NCF4, GSTP1, MYO1F, ETV7, TIMP1, CXCL9, ITGAX, GZMH, ANKRD22, ZAP70, CYTH4, KIF2C, PRF1, PLA2G7, IL2RG, CD27, CDC20, EVI2A, UBD, CD53, HLA-DMA, CD163, CD2, SH2D1A, HLA-DOA, LRRC25, SRGN, CCL5, LILRB4, HLA-DQA2, PKM, AFP, CD6, RGS10, TIPE2, S100A11, MMP12, IFI27L2, ADA2, FPR1, BATF, CTLA4, KLRB1, SLAMF7, HLA-DQB1, CDT1, MAP4K1, RENBP, SASH3, CYBB, S1PR4, PCED1B, LGALS9, HLA-DQA1, CCL19, TYROBP, UCP2, CD86, BASP1, FCGR1A, EBI3, HLA-DQB2, CD37, GPNMB, LCP2, AKR1B1, EVI2B, FDCSP, IL18, FCGR3A, CD300LF, ARHGAP30, CD44, PSTPIP1, CD8A, HLA-DOB, HLA-F, CSF1R, LGALS3BP, APOBEC3G, HAPLN3, CA9, PIK3CD, CTSC, JAK3, CXCR4, PLEKHO1, CCNB2, HLA-DMB, IKZF3, SPI1, G6PD, PTGDS, WAS, COX7B2, HCK, IL18BP, CCL4L2, LAPTM5, THEMIS2, GPC3, CD38, PLAAT4, IL2RB, HAVCR2, HK3, TIGIT, S100A9, MS4A6A, TMC8, AOAH, RNASE6, MZB1, CCR5, RASAL3, CTSS, CD72, CXCL13, DUSP2, ADGRE5, DOK2, NQO1, TREM2, BCL2A1, FOLR2, HLA-DPA1, LIMD2, CCL3, CST7, DUSP9, LST1, ITGB2, SLA, IDO1, CYTIP, EMP3, TBC1D10C, PTAFR, SPHK1, PYCARD, SLAMF6, RGS1, SLC7A7, PILRA, MS4A4A, TMSB4X, PLA2G2A, GPSM3, CD79A, FCMR, FERMT3, CD74, CCL4, RRM2, PLA2G2D, CMKLR1, JCHAIN, CD300A, NNMT, SLC15A3, SH2D2A, CD7, CCR1, LAIR1, GZMK, GMFG, ALOX5AP, MSC, LILRB2, LTB, APOBEC3C, CLEC2B, SELPLG, BIRC5, CXCR6, CXCL17, MARCO, CCL18, RAC2, HLA-B, CXCR3, CTSW, RGS2, MPEG1, HLA-DRB1, VAV1, IRF1, FCER1G, PTPN7, HCLS1, SIRPG, FABP5, HLA-A, IL4I1, LCN2, IGSF6, S100A6, CASP1, SOCS1, RUNX3, C1QA, CENPM, FYB1, XCL2, CYBA, ABI3, FCGR2A, ACP5, PLTP, S100A4, PTPRC, IL10RA, LAG3, CAPG, WARS1, ADAMDEC1, TMSB10, SLC1A5, C1orf162, CD48, TNFSF13B, SIT1, AURKB, GBP5, TRPV2, S100P, IL12RB1, SLAMF8, SIGLEC1, LCP1, MDK, C3AR1, CPVL, UBE2C, CD3D, PDCD1, SELENOM, CD8B, LGALS2, C1QC, CORO1A
Column: mmc3.docx-1-gene_symbol

Genes (299): HSD17B6, AR, MROH2A, CYP4F11, GSTA1, ACY3, GREM2, ABCB11, BDH1, HAO1, APOF, ADI1, CDHR5, CYP4F12, ABHD1, PFKFB1, SLC47A1, CYP3A43, GLYAT, PLIN5, RDH5, SLC2A2, SP5, AOX1, SRD5A2, ECHDC3, CYP2E1, CYP4F3, G6PC1, SLC67A1, DPYS, SLC28A1, LRCOL1, CYP11A1, RASL10B, DCXR, SLC22A12, APOC3, PLG, FNDC5, C4BPA, ACSS3, SEPTIN4, CES4A, KCNB1, MYCL, EVA1A, F11, ADHFE1, AASS, CES3, CA14, ADH1B, THBS4, GLUL, BHMT, CYP2A7, OGDHL, INSIG1, RBP5, SLC16A11, ENPP7, EHHADH, IL27, AMACR, GNMT, MACROD1, SLC22A11, F13B, TSKU, RORC, SLC46A3, SLC22A1, RIPPLY1, GPT, NKD1, ALDH2, CFHR5, FETUB, SLC13A3, TTC9, NUGGC, CYP1A1, HPD, KNG1, ZNF385B, CYP2D6, AHSG, RGN, RAMP1, SPP2, NR1I3, SLC6A2, TGFBR3L, ALDOB, FBXO31, FMO4, ETNK2, NR1I2, SLC13A5, SULT2A1, COL7A1, CYP8B1, C1QTNF3, DEPDC7, PON3, UBE2QL1, ACADL, MTHFD1, DAO, ADH4, PAGE4, OSGIN1, PPP1R3G, RUNDC3B, DSG1, PEX11G, CLDN14, MTTP, DHRS2, HAGH, SLC1A2, SELENBP1, ANGPTL3, CCL16, CFHR4, ECM2, C4BPB, CA5A, AKR1C4, PDK4, CYP2A13, RHBG, CHAD, PRAP1, ADH1C, MME, AADAC, LDHD, UGT1A4, HPX, ZMYND12, CUX2, BAAT, CYP2A6, ACKR2, HLF, PKLR, FABP4, SHF, NAT2, AGXT, SPDYC, DMGDH, ADRB2, FTCD, CYP39A1, SLC10A1, ETNPPL, C6, SULT1B1, ACOX2, SULT4A1, EPHX1, ALDH1L1, AKR7A3, CYP1A2, NUDT8, TBX3, GCGR, GPAM, AGMO, SLC51A, PROC, HGD, HRG, DIO1, ATP6V0E2, CTH, HEPACAM, GADD45G, CLDN2, REN, SERPINC1, MAT1A, ALDH6A1, F9, FMO3, NECAB2, GSTM1, NAGS, ODAM, RBP4, UGT2B10, ANG, ASPDH, UBXN10, TTPA, PAH, SEC14L2, GCAT, PRODH, AZGP1, CYP2C8, HPR, PON1, GYS2, ACSM2A, PIPOX, RDH16, TTC36, LECT2, THRSP, RTP3, F12, ACSL5, PROZ, ACSM5, AFM, SLC6A13, UGT1A3, GLYATL1, REG3A, SHMT1, H2AC8, TM7SF2, FBXO2, CBR1, CPS1, MASP2, TAT, ANXA10, ASPSCR1, ITIH1, SAA4, ACSM1, APOA2, IGFBP2, CYP4A22, PCK1, FGF21, TTR, ST3GAL6, GPLD1, ABAT, ADH6, CYP4F2, CYP17A1, SLC27A5, CPN2, NOTUM, OPRPN, MYRIP, CYP7A1, AQP9, ABCA6, CDO1, CYP2B6, ABCG2, OTC, APOC4, HSD11B1, PCK2, CYP2C9, GPD1, ACBD4, LEPR, CYP4A11, ACSM2B, SLCO1B3, CYP3A4, APOA5, HJV, UPB1, ABCB4, MOGAT2, GPT2, ANKRD24, GFRA1, CHADL, MLXIPL, TMEM82, C8A, TM6SF2, KCNJ8, CES2, ALDH3A1, SLC6A12, IGSF23, CES1, HP, EEF1A2, IGFBP1, TMEM150C, SORD, VSTM4, GCDH, KLF15, UGT2B7
Column: mmc3.docx-1-gene_symbol_1

Genes (300): STMN2, C8A, SOD3, UROC1, ACTA2, CFHR5, GAS1, FBLN2, AKR1D1, CPED1, FCN3, PDGFRA, MOXD1, UGT2B15, PLTP, FNDC1, SNAI1, COL12A1, CYP2A6, ALPL, ADAMTSL2, MT1E, SMOC2, SPARC, PDZK1IP1, TCIM, CLEC11A, MT1G, EHD2, SUSD2, SLC46A3, CD93, TIE1, CCN5, MT1X, TIMP2, NNMT, CLEC14A, PTH1R, CRP, APOA4, COLEC10, APLNR, CRISPLD2, SAA2-SAA4, SLPI, LOXL1, CYP8B1, HSD11B1, CRHBP, IL33, GGT5, BASP1, ANGPTL1, SOCS3, MMRN2, LRRC32, SYNPO2, IGFBP7, ANO1, KDR, THBS2, BGN, DCN, ADGRA2, THBD, COL15A1, ETS1, INMT, C11orf96, ETNPPL, HAO2, ID1, SULF2, HAMP, MT1M, F9, CFHR3, ASPN, PRELP, CALCRL, TMEM47, LAMA2, PLAT, MT1F, CCDC3, ACSM5, FLNA, CLEC3B, LUM, GEM, LBP, GLYATL1, CLEC4G, SLCO2A1, EMP1, MYH11, NGFR, MEGF6, COL4A1, FOSB, COL4A2, MGLL, DPYSL3, COL6A3, CCN2, CHI3L1, COL6A2, FILIP1L, GAS6, OGDHL, RCAN2, HSPB6, MMP2, TMEM119, MRC1, FBN1, F13A1, RAI2, FSTL1, PODXL, MT2A, CYP3A4, HSPG2, LAMC3, SLC25A47, ANXA1, EEF1A2, ENG, CYBRD1, COL6A1, CYP39A1, ITGA9, KRT7, ZFP36, TRIM22, MSC, EFEMP2, CYP1A2, APOF, FCN2, PTGDS, FHL1, THRSP, AKR7A3, MYL9, ADAMTS1, VCAN, DNASE1L3, COLEC11, HEYL, STEAP4, GPD1, FBP1, MFSD2A, SAA2, CCL19, GSTP1, OGN, CD163, EDNRB, EPHA3, IGFBP5, ISLR, PLA2G2A, LBH, VSIG4, ECM1, PTGIS, GYS2, SAA4, TMEM204, PDGFRB, MYOF, HAND2, ADH1C, IL7R, PRG4, HSD17B13, SPON1, SHISA3, LTBP2, HGFAC, AEBP1, F2R, AQP1, SFRP4, ARRDC4, FAM163B, C7, RAMP3, NR4A1, SLC22A1, CP, ASPG, SAA1, RGS5, FRZB, PMP22, CYP2C8, SERPINE1, ANGPTL2, ELN, FIBIN, ADRA2A, TDO2, HRG, COL5A1, STING1, C1QTNF1, PCK1, FSTL3, CCDC80, KCTD12, HAL, EGR1, CXCL12, CCL21, SULF1, CYP2A7, LTBP4, TAGLN, TNXB, FXYD6, ITGBL1, TEK, TTC36, COL1A2, UGT1A1, MAP3K5, COL3A1, CFHR4, SLC1A1, POSTN, ACKR1, EFEMP1, CPXM2, EMILIN1, LXN, KCNE4, C9, CCN1, JCHAIN, ANTXR1, LDB2, SLC10A1, NOTCH3, RDH16, UGT1A4, MXRA8, CXCL2, VNN1, MFAP4, COL14A1, THBS1, HP, SRPX, ADAMTS2, CXCL14, COL1A1, TAT, TIMP1, ADH1B, ADH4, FGL1, JUNB, MGP, SVEP1, BCO2, HPGD, HLA-DPA1, LHFPL6, DEFB1, CTSK, SRGN, AVPR1A, FOS, SPRY1, CDH5, CDA, DPT, GHR, PODN, FBLN5, ID4, RND3, SLC27A2, TXNIP, NAT2, SDS, MRC2, FMOD, MBL2, RASD1, MARCO, IFITM1, C6, CCL2, MT1H, PIGR
Column: mmc3.docx-1-gene_symbol_2

Genes (300): IGSF1, CKAP4, CDKN3, DTL, TESC, CKS2, PSPH, KNTC1, PGAP4, SAPCD2, VTCN1, ATP1B1, MAPK13, QSOX1, TROAP, PRR15L, FOXM1, C6orf132, SFRP5, HMMR, UHRF1, SLC6A11, E2F8, STMN1, GAL3ST1, SMC3, LRIG3, KLF5, DCDC2, SGCE, PCLAF, SALL4, TRIP13, EHF, MCM2, MAD2L1, RPS18, HUNK, TCEAL8, UBE2C, FRAS1, LAPTM4B, PDE9A, DLK1, PRR11, B4GALNT4, CTSV, HACD2, ACSL4, MELTF, ERICH5, SPIN1, IGF2BP2, UPK3A, CHAF1B, MAL2, PTTG1, ITPR3, RIBC2, KIFC1, AURKB, PEG10, NUSAP1, RRM2, SPINT1, MCM6, BLMH, GRB7, PRC1, KIF23, BCL9, TGFA, TPX2, PTK7, MISP, SNAP25, SLC29A4, NCAPH, NDC80, STK26, LARGE2, DMKN, CDT1, KIF12, RACGAP1, HJURP, RAB3D, KIF11, PITX1, CLDN1, CEP55, CDC45, MEP1A, DLGAP5, NUF2, ANXA13, SCTR, VIL1, PLEKHB1, CENPA, NCAPG, MYRF, CLIC1, FGFR2, ABHD3, MSI1, MEX3A, MAP3K21, PRAME, FAM3B, TTK, SUSD4, MEST, SALL2, SPHK1, RAB25, DKK1, TYMS, ITGB1, PAFAH1B3, ILDR1, CIP2A, FXYD2, BEX2, CCNB1, TMC4, CDK1, LMNB1, EVC, FOXQ1, KRT19, CCL20, MFAP2, ATAD2, RMI2, IGF2BP1, IGF2, B3GNT3, HELLS, CD24, LAD1, SMC4, OIP5, ZIC2, IGSF3, BUB1B, NREP, UBE2T, EPCAM, SKP2, ECT2, DBN1, KIF18B, DDR1, POU2AF3, SOX4, PEG3, CCNB2, CBX1, SRC, EPS8L3, YWHAQ, CENPM, S100A14, DEPDC1, CHML, DUSP9, ROBO1, CDC20, MCM4, NCK2, PDX1, ASF1B, MMP11, MMP7, RPLP0, ORC1, BCAM, RAD54L, BIRC5, PYCR1, ZWINT, TOP2A, CDCA8, PKM, KIF20A, CLGN, HMGB2, BEX3, E2F1, ARHGAP11A, PM20D2, NDRG1, LRRC1, HNRNPA1, ACTG1, ASPM, NEK2, SOX9, AFP, KRTCAP3, CKAP2L, NPNT, KCTD17, DQX1, CCNE1, CA9, MCM7, SPINT2, HSP90AB1, GINS1, SKA3, DSG2, NT5DC2, MCM3, TCF19, LDOC1, LBR, NID1, MACROH2A2, TRNP1, TUBB, NCAPD2, NRSN2, CDH1, CDCA2, CENPW, EXO1, WASF1, BICC1, CAPN6, MCM10, ELOVL7, TMEM132A, GLIS2, SNRPB, SLC34A2, FOXJ1, SERPINH1, ZBTB12, MARCKSL1, ONECUT1, MYBL2, POGK, GPC3, DEPDC1B, BMF, SINHCAF, HMGA1, KIF14, FGFR3, EEF1A1, NRM, LYPD1, MELK, FANCI, RPS12, LAMC1, SLC44A3, PLPP2, RAD51AP1, ANLN, KIF4A, GMNN, KIF2C, FMO1, CDCA5, ITM2C, KIF15, CTNND2, ARID3A, C12orf75, ATP1A1, PBK, IQGAP3, ESRP1, CDC6, COL2A1, MKI67, SKA1, C1orf116, BUB1, INAVA, MARCKS, TRIM71, ITIH5, ETV4, PLK1, ZNF496, LAMB1, CCNA2, TUBA1B, CDCA7, KPNA2, SACK1D, NEURL3, GTSE1, CENPF, TCEAL9, WNK2
Column: mmc3.docx-1-gene_symbol_3

Paper: PMC11176636
